Paper: PMC10903462
Gene lists read by software from the paper's tables and supplementary files (Rummagene). Names were converted to human gene symbols, whatever the organism studied; row order is not kept.

Column: BST-52-407.nxml-Table_1-Gene
Genes (19): CACNB2 MCOLN1 CACNA1C TRPM6 TRPC5 TRPM8 ITPR1 P2RX7 TRPM7 ATP2A1 TRPC1 CALHM1 SLC8A1 ORAI1 CALHM3 RYR1 PKD2L1 STIM1 MCOLN3

Column: BST-52-407.nxml-Table_1-Protein
Genes (15): CALHM1 TRPC1 ORAI1 TRPC5 SLC8A1 TRPM7 MCOLN3 PKD2L1 CALHM3 P2RX7 ATP2A1 MCOLN1 TRPM6 STIM1 TRPM8
